Paper: PMC9402909
Gene lists read by software from the paper's tables and supplementary files (Rummagene). Names were converted to human gene symbols, whatever the organism studied; row order is not kept.

Column: Table_3.xlsx-Optimal_gene_sets-Optimal_gene_set_for_LASSO
Caption: 231, 97 and 16 genes, respectively. Detailed genes in these sets are provided in **Table S3**  Optimal gene sets based on MCFS, LightGBM, and LASSO methods, and their intersection results  Click here for additional data file
Genes (12): CREM, ZFYVE26, DAPK2, ZNF530, TLCD3B, CTSF, PDCD5, GPR25, KCNG1, ADAM22, CR1L, STX2

Column: Table_3.xlsx-Optimal_gene_sets-Optimal_gene_set_for_MCFS
Genes (222): PDZD8, UBE2L6, WBP4, ELOVL3, KAT8, HDHD2, SEC61A2, PDCD2L, MAPK6, SUPT20H, HSD17B11, CDPF1, PPM1D, SNRPF, NT5C3A, CLINT1, SHCBP1, DOC2A, TM9SF2, BUD13, MAD2L2, FBXO25, MED12L, PGAM1, NEDD1, FDPS, DNAJC16, OPA3, LIN7B, NUP210, STARD3NL, SRRT, PEBP1, RCOR1, ARCN1, RYBP, GFPT1, RAP2B, CAMTA2, PTPN11, SPG7, NT5DC2, ARMC2, EHD3, ZFYVE1, GJA3, FANCC, ADIPOR2, WDR4, ACACA, TMEM237, ZSWIM6, KIF20B, MYH10, TYK2, KLC1, CIZ1, TBCB, TEX9, IRF2BP1, POLR1B, DPM3, LTB, TNFAIP8, CKAP4, SF3A3, ARGLU1, NAGLU, GTF2A1, GABARAPL1, ZNF184, WDR37, CLCN3, ZNF706, BTAF1, ERICH1, ASB13, TSPYL4, SRSF7, GCNT1, RCOR3, RPTOR, IRF2, C12orf75, C1orf159, HDGF, GPN2, KAT2B, YPEL2, WIPI2, CCNY, MTERF4, DHPS, UBE2Q1, PLEKHG5, RCN2, RABIF, CRELD1, BACH1, UNC119B, TTC17, MDM2, UBA52, PIP5K1A, ADAMTSL5, SUN1, MMP24OS, RSRC1, MRPL17, RHEB, EDARADD, PPP4R3A, RTN3, PPP1R18, AUNIP, TXNL1, CDC25C, GSTO1, NUDCD3, OXSR1, COX14, GUSB, SPOCK2, KATNAL1, SEMA3B, ZSCAN25, RPS29, CORO6, FLOT1, GLUL, ZBTB7A, TLE2, SCN8A, NINJ1, LSM4, INIP, ERAP1, PNPLA8, VIPR1, ALDH16A1, ENOX1, SLC25A39, YPEL3, DDX21, TIMM17A, ATP2B4, FOXK1, IST1, URI1, NDUFB10, NRROS, FAM124A, CCZ1B, DGKA, HECTD1, GEMIN6, MIDN, ATP2B2, METTL5, TXNRD3, SLC2A11, DDX46, CD320, NAA30, MC3R, ACP6, CKAP2L, FAM89B, SEC23IP, MICA, SMIM11, EPG5, SCYL3, ATXN3, MT1F, RHOBTB3, CTDSP1, KDM8, PSMB4, PLCB2, MAP3K7, RBPJ, LHPP, LIMS2, CTNNAL1, RAP1GDS1, RPS15A, MED30, TIMELESS, IFI30, ADAMTSL4, CMTM3, SREK1, TRPC3, SEMA6C, ZFPM1, EXOC2, KBTBD2, SHMT2, ZNF605, PPIG, ANP32B, COL9A3, FAM8A1, PIGV, TOX, EIF4G3, CFAP53, PHF21A, FTH1, PYROXD1, PNPLA3, PYCR3, C15orf40, BNIP3, SLC41A3, MRPL55, SPINK2, XPNPEP1, CAST, KMT5A, MAD2L1BP

Column: Table_3.xlsx-Optimal_gene_sets-Optimal_gene_set_for_LightGBM
Genes (88): SLC2A6, SLC45A4, CCDC39, BTBD9, PELI1, TLK1, ANKRD37, MTCL1, TAF7L, ATIC, DNM3, ZNF234, NCK2, CCDC149, MOK, CKAP2, PLSCR4, EEIG1, MECOM, LOXHD1, DIRAS2, ENTPD8, ARHGEF10, RELL1, TBC1D28, UBE2E2, SLC30A7, PCYT1A, SKAP1, EP400, DNAJB6, TRIM25, TAFA4, UNC5A, KDM1A, SAMHD1, LAMA1, FZD2, MUC5B, PSORS1C1, KRT81, CFAP126, SNX22, NTMT1, SMIM12, ZNF410, H3-3B, VPS28, SHMT1, ZNF268, ICA1L, ASIC2, SF3B1, SEPTIN9, PCNT, GLI1, CLCC1, NANOS3, ITPKA, GBX2, PHC2, GNA13, ERFE, ANTXR2, SIM2, DVL3, DHCR7, RTN1, OR2Y1, SLC38A10, BCAP29, NPSR1, ARHGAP5, TAX1BP1, PTDSS2, ARHGEF38, KHDC4, TMEM94, ETNK1, ANKRD28, ZNF282, ATP2C2, CBX7, XRCC1, PHACTR3, MUS81, ZAP70, ADAP1

Column: Table_3.xlsx-Intersection_of_three_gene_sets-Features_found_in_1_method
Genes (322): GJA3, ZAP70, ELOVL3, GPN2, SLC25A39, KMT5A, FBXO25, MECOM, MC3R, SMIM12, SLC38A10, KAT8, CDC25C, DDX46, MTERF4, GFPT1, ERICH1, PPP1R18, FDPS, CBX7, CKAP2, PPP4R3A, PSORS1C1, PLCB2, SPG7, ZNF268, CFAP53, DNAJB6, PNPLA3, RTN3, STX2, KHDC4, MOK, MAP3K7, MICA, SEC61A2, ACACA, CFAP126, CTDSP1, NUP210, LIMS2, METTL5, PIP5K1A, ANP32B, SF3B1, MAD2L2, ARHGAP5, TIMELESS, LHPP, NEDD1, TIMM17A, SRRT, ZNF605, ARHGEF10, DGKA, GEMIN6, PHC2, UBE2L6, ENOX1, TBCB, DPM3, IRF2BP1, GLI1, FOXK1, SUPT20H, GPR25, PELI1, TSPYL4, OXSR1, RHOBTB3, GSTO1, HECTD1, TYK2, ATP2C2, SCN8A, HSD17B11, CCDC149, COX14, LTB, SUN1, FANCC, NANOS3, PYROXD1, SNRPF, KBTBD2, PPM1D, POLR1B, ANTXR2, DNAJC16, RBPJ, MED12L, DHCR7, KRT81, DAPK2, GLUL, SPINK2, CAST, UNC5A, URI1, H3-3B, OR2Y1, PTPN11, ARGLU1, ADAM22, PPIG, IRF2, FZD2, BTAF1, LAMA1, ZBTB7A, PCNT, IST1, SHMT1, CREM, ERFE, WIPI2, MYH10, MAPK6, DIRAS2, MT1F, MAD2L1BP, TM9SF2, ZFYVE1, TXNRD3, FAM89B, CAMTA2, C12orf75, KDM1A, MED30, GABARAPL1, ERAP1, TRPC3, CR1L, MRPL17, PYCR3, STARD3NL, ZNF234, SLC30A7, FLOT1, GTF2A1, TBC1D28, TOX, TLK1, PHF21A, ADAMTSL4, ANKRD28, ZSCAN25, CKAP2L, WDR37, HDHD2, SLC41A3, KIF20B, EEIG1, HDGF, ZSWIM6, NT5C3A, CDPF1, TTC17, C15orf40, SPOCK2, RTN1, LSM4, ANKRD37, ZNF706, DDX21, EP400, NINJ1, CTSF, CORO6, WDR4, ATP2B2, RAP1GDS1, NPSR1, NAA30, PEBP1, BTBD9, RABIF, ZNF184, SEMA6C, TRIM25, SAMHD1, PDCD5, RCN2, UBE2E2, KLC1, SLC2A6, INIP, ARMC2, RELL1, YPEL3, SEMA3B, MTCL1, EIF4G3, GCNT1, CLINT1, ATXN3, COL9A3, MDM2, ARHGEF38, TAF7L, CTNNAL1, SKAP1, PLEKHG5, RPS29, CKAP4, LIN7B, ZNF282, FTH1, BUD13, LOXHD1, WBP4, DVL3, CRELD1, FAM124A, KDM8, BACH1, GNA13, C1orf159, ATP2B4, ASB13, RYBP, SMIM11, MRPL55, NDUFB10, ADAP1, SLC45A4, CLCC1, PCYT1A, KATNAL1, SREK1, SHMT2, EXOC2, EDARADD, MUS81, TLE2, PNPLA8, NAGLU, SF3A3, SIM2, KCNG1, EPG5, SEC23IP, KAT2B, TAFA4, ICA1L, BCAP29, EHD3, ADAMTSL5, VIPR1, PHACTR3, RCOR3, ITPKA, VPS28, ALDH16A1, NTMT1, TNFAIP8, CCNY, DHPS, ETNK1, FAM8A1, ENTPD8, NUDCD3, ASIC2, TXNL1, RHEB, SEPTIN9, NRROS, ZFYVE26, XPNPEP1, ADIPOR2, NT5DC2, CCDC39, CLCN3, YPEL2, CMTM3, CD320, MMP24OS, BNIP3, TLCD3B, PGAM1, TAX1BP1, PIGV, OPA3, ZNF530, UNC119B, CCZ1B, PDCD2L, TMEM94, CIZ1, ATIC, MUC5B, SNX22, PLSCR4, NCK2, UBE2Q1, DOC2A, MIDN, PSMB4, SHCBP1, PTDSS2, RPS15A, TMEM237, DNM3, ACP6, RCOR1, SCYL3, RSRC1, PDZD8, IFI30, TEX9, RAP2B, UBA52, GBX2, AUNIP, GUSB, XRCC1, SLC2A11, ZFPM1, RPTOR, ZNF410, SRSF7, ARCN1
